Paper: PMC2045114
Gene lists read by software from the paper's tables and supplementary files (Rummagene). Names were converted to human gene symbols, whatever the organism studied; row order is not kept.

Column: 1471-2164-8-273-S1.xls-1h-AKAP1
Caption: response time points. Alternative splicing is tightly regulated in a tissue-specific and developmental-stage-specific manner [30,7**1**]  Additional file 1A total list of altered splice variants after HAL-PDT. The data provided represent the modulated alternative variants after 1, 2 and 4 h post HAL-PDT  Click here for file
Genes (30): ACSM3, AMPH, ARPC1B, ATF3, ATL1, BNIPL, CREM, DHX9, G6PC3, GALC, H2AC6, HNF1B, IDH3G, ITSN2, LPIN1, MAP3K20, MAPK10, MAPT, MCM7, NOXO1, OGN, PSMD9, SDF4, SGK3, SLC19A1, SLC23A2, ST7, TMEM120A, TNFRSF19, TRDMT1

Column: 1471-2164-8-273-S1.xls-2h-ABCA12
Genes (12): ATF3, ATP6AP2, CR1, IL12RB1, MRPL43, PCDH10, RER1, RFX3, RPE, STARD10, TAP2, TTC3

Column: 1471-2164-8-273-S1.xls-4h-ABCG1
Genes (414): ABL2, ACADM, ACAT2, ACOX3, ACSS2, ACTL6B, ADA, ADAM12, ADAMTS9, ADD3, ADGRG2, AGFG1, AHCTF1, AKAP1, ALDOA, AMDHD2, ANGPT1, ANLN, ARHGAP35, ARHGAP6, ARHGEF1, ARHGEF9, ARL6IP4, ARMC8, ARPC1B, ASAH1, ASPH, ASTN2, ATF2, ATF4, ATG16L1, ATL1, ATP2A2, ATP6V0A1, ATP6V1H, ATP9B, ATRAID, ATRN, BAZ1A, BCL11A, BCL11B, BCL2, BCL2L14, BCL7B, BCOR, BMP4, BNIPL, BRD4, BTBD3, BTN3A1, C1QTNF1, C1QTNF3, CA11, CAPRIN1, CAPRIN2, CASP7, CAST, CCAR2, CCNT2, CCNY, CD200, CD28, CD99L2, CDADC1, CDC7, CDK5RAP3, CDKN3, CERK, CIAO3, CLK4, CNOT7, COPZ2, CORO2A, COX15, CPEB2, CREB1, CRHR1, CRLS1, CRYZ, CSNK1G2, CTBP2, CTLA4, CUTC, CUX1, DAB2, DAZAP1, DDB2, DDX17, DDX31, DEGS1, DENND4C, DGKA, DHX9, DICER1, DIDO1, DLC1, DLG4, DNMT3A, DPAGT1, DPH3, DPP3, DTNBP1, DVL1, ECE1, ECSIT, EFHD2, EIF3B, EIF5, ELF2, ELMO1, ELOB, EMD, ENTR1, EPHA5, EPHB2, EPS8L1, ESCO1, ESYT2, EVL, EYA2, EYA3, EZH2, FAM135A, FAM13B, FAXDC2, FBXO11, FBXO22, FBXO3, FBXO4, FBXW5, FBXW7, FCHO1, FCRL2, FECH, FIS1, FSTL1, FXYD1, G6PC3, GAB2, GALT, GAPVD1, GAS2, GATB, GCA, GCFC2, GDE1, GDNF, GGA2, GGA3, GGPS1, GIT2, GLA, GLMN, GNG7, GOLM1, GPS2, GRM1, GRSF1, GTPBP8, GTSE1, HDAC9, HLTF, HMGA1, HMGCL, HNF1B, HOXB6, HPCAL1, IDH3G, IL12RB1, IL17RC, ILF3, ING1, INO80, INSIG2, INTS9, ITGA7, ITGAE, ITGB1BP1, JOSD2, JUP, KCNC3, KCNC4, KDM5D, KLC1, KMT5B, KRIT1, LAMA3, LAMP2, LANCL1, LHX3, LHX6, LIG4, LPIN1, LRR1, LRRFIP2, LST1, LTBP1, LYNX1, MAN2B2, MAP2, MAP3K20, MAPK1, MAPK10, MAPT, MAT2B, MATK, MBTPS1, MCM4, MED8, MEF2C, MEIS2, MEST, MFAP2, MGST2, MINDY3, MINK1, MINPP1, MRE11, MRPL13, MRPL27, MRPL35, MRPL43, MRS2, MTM1, MTNAP1, MTO1, MTRR, MVK, MYEF2, NDUFAF5, NDUFAF7, NDUFS2, NDUFS3, NEBL, NEDD4, NEK3, NEMF, NETO1, NFS1, NFX1, NIN, NKG7, NOA1, NPAS4, NPHP1, NPRL3, NR2C2AP, NRDE2, NSD3, NUP42, ORC4, ORC5, OSGEPL1, OTOF, P2RX4, P2RX5, PACSIN2, PATZ1, PCDH1, PCNA, PDCD2, PDS5B, PHC2, PHF20L1, PI4KB, PIGN, PIP4K2B, PKM, PKP4, PLAA, PMEL, PMP22, PNKD, POGLUT1, POLD2, POLR1C, POLR1H, POMT1, PPIL3, PPOX, PRDM2, PRKACA, PRKAR1A, PRKCB, PROK2, PRPSAP2, PSIP1, PTCD2, PTPN22, QKI, R3HDM1, RAB27A, RABEP1, RAD17, RAD51AP1, RAD51C, RAD52, RBBP6, RBM6, RBPJ, RCL1, REPIN1, RER1, RIF1, RNF11, RNF170, RPL36, RPS6KA5, RPS6KB1, RSBN1, RTN1, SAXO6, SCAMP5, SCAND1, SCARB1, SCMH1, SCRIB, SDF4, SEC16A, SEC22A, SEC23IP, SELENOS, SEMA4B, SEPSECS, SFXN2, SGK3, SH3KBP1, SHMT1, SHOX2, SKP2, SLC19A1, SLC23A2, SLC28A1, SLC30A5, SLC35H1, SLC39A3, SLC6A15, SLC7A8, SLC9A6, SLC9D1, SLF2, SMPD1, SMUG1, SNAPC3, SNX2, SON, SP110, SPAG9, SPTBN4, SPTLC1, SRD5A3, SRI, SRPK2, SRPX, SRSF7, ST7, STAU2, STMN1, SVIL, SYPL1, TAB3, TADA2A, TANK, TAOK2, TAP2, TASOR, TBC1D7, TCOF1, TECR, TEX10, THAP1, TIRAP, TJP2, TLK2, TMEM120A, TMEM9B, TNFRSF8, TNFSF11, TRDMT1, TRIM29, TRIM33, TRIM55, TRIOBP, TRMT6, TRNT1, TSC2, TSPAN3, TUT7, TWF1, TXNDC11, UBA5, UBE2E3, UBQLN1, UBXN8, UPP1, UROD, UROS, USP15, USP34, USP46, UTS2, VNN2, VPS13A, WDFY1, WDR41, WIPI2, WNT16, WWP2, ZAP70, ZMYM3, ZNF3, ZNF302, ZNF326, ZNF585A

Column: 1471-2164-8-273.nxml--Gene_Symbol
Caption: iScript cDNA synthesis kit (Bio-Rad, Hercules, CA). The cDNA solution was diluted 1:3 or 1:**6**  Primers for RT-PCRHIST1H2AMHIST1H3CHIST2H2ABMT1BMT1GHIST1H1CMT-ND5MT-ND2MT-CYB
Genes (9): H1-2, H2AC17, H2AC21, H3C3, MT-CYB, MT-ND2, MT-ND5, MT1B, MT1G
